Gene lists read by software from the paper's tables and supplementary files (Rummagene). Names were converted to human gene symbols, whatever the organism studied; row order is not kept.

Genes (204): APBB1, SYNGAP1, WDR33, INTS6, PHIP, DIP2C, IGF2R, DLL1, FOXP1, AP2M1, ELAVL3, WDFY3, PSMC5, KIAA0232, NR3C2, CUL5, MORC3, DOT1L, NAA15, PHF2, ZC3H18, TIAL1, TUBB, TNFRSF8, CUX2, MYCBP2, ZNF598, CNOT3, PPIP5K2, MYB, NBEA, MYH10, GRIN2B, ILF2, CSDE1, TBL1XR1, ZNF292, ZNF865, WBP11, TBR1, UNK, USP46, SUFU, DUT, KCNC1, ATP1A1, SPEN, CSNK2A1, TCF7L2, ADCY5, NFIB, PITX1, RORB, SPAG9, RBM26, KAT6B, ELAVL2, ATP2B2, CHD3, KAT2B, KAT6A, RIMS1, BRINP1, TNRC6B, TRIP12, AP3B2, SETD2, FZR1, RARA, ATP6V0A1, KMT2A, CELF1, DIP2A, KMT2C, CHD4, ABR, CACNA1C, CACNA2D1, PTPN11, CDK13, DUS1L, CASKIN1, TERF2, DPYSL2, BRWD1, TOP3B, PRKCG, MEMO1, GGT7, NACA, ABCE1, CTNNB1, SIN3A, ZMYND11, NFIA, DSCAM, UBALD2, TNRC18, TRRAP, CBX4, NPAS3, FBXO11, TUBA1A, LRP6, PER2, BTAF1, WAC, ASH1L, ARID3A, SMC3, POGZ, ECE1, RAB43, KMT2E, DYNC1H1, ABL1, CCDC6, CAMKV, THSD7A, UBE2Z, BAZ2B, HNRNPL, ANKRD11, TLK2, CTCF, SRCAP, KDM6B, KCNQ2, ANP32A, SCN2A, CASZ1, CDC42BPB, PHF3, EIF4A1, DHX9, CHD2, RERE, ZFHX3, SUPT16H, PRKAR1B, UBAP2L, ADGRB1, MED13L, MED13, REXO1, EIF3G, TRPV4, CELF4, CDK5R1, ANK2, TLE4, AGO1, MSANTD2, CREBBP, GNAS, NCKAP1, PACS1, RHOB, PSMD12, PSMA3, IRF2BPL, PDS5A, DDX23, SYNCRIP, UBR4, BIRC6, FAT3, NMT1, ATP4A, PIK3CA, RAB2A, SF3B1, PRPF8, CSNK1G2, MINK1, RBFOX2, EEF1A2, FGFR1, KDM1A, KDM5B, PTEN, GNAI1, HIVEP3, RAI1, CACNA2D3, AP2S1, MDN1, SHANK3, KMT5B, SYT2, MYT1L, UBE3C, RNF38, XKR6, PPP2R5D, ATP1B1, PTK7, MAP3K10, CTPS1, CNOT1, SMAD4, XPO4, ZNF787, PEX6
Column: 13073_2025_1532_MOESM3_ESM.xlsx-2b-Gene_symbol; 13073_2025_1532_MOESM3_ESM.xlsx-2b-Gene_id

Paper: PMC12366145
